Paper: PMC9403131
Gene lists read by software from the paper's tables and supplementary files (Rummagene). Names were converted to human gene symbols, whatever the organism studied; row order is not kept.

Column: fmolb-09-934042.nxml--Gene
Caption: protein domains and interacting proteins. The relationship between human and mouse is described in **Table 1**  Human diseases, human symptoms, and mouse phenotypes in DNA helicase deficienciesATRXBACH1CHD1CHD2CHD3CHD4CHD5CHD6CHD7CHD8CHD9DNA2ERCC6L2FBH1HELBINO80LSHMCM2-MCM7MCM8/9PIF1RECQL1WRNBLMRECQL4RECQL5RTEL1SMARCA2SMARCA4SMARCA5SMARCAD1TwinkleXPBXPDXPB+XPD
Genes (29): CHD1, RECQL5, CHD2, HELB, CHD9, SMARCAD1, CHD7, ERCC2, SMARCA5, BACH1, RECQL, SMARCA2, CHD4, CHD5, FBH1, SMARCA4, ERCC3, INO80, WRN, PIF1, CHD8, BLM, DNA2, CHD6, CHD3, ATRX, RTEL1, ERCC6L2, RECQL4
